Paper: PMC10659258
Source: Rummagene, which extracts columns of genes from supplementary tables. Genes are given as human symbols even where the study used another organism, and not in the table's order.

Column: atv-43-2312-s002.xlsx-Table_S3-Table_S3_Sequence_of_FISH_probes
Genes (5): CD68, CD8A, HS3ST2, IGF1, SLC4A10
